Paper: PMC2893428
Gene lists read by software from the paper's tables and supplementary files (Rummagene). Names were converted to human gene symbols, whatever the organism studied; row order is not kept.

Column: LI-27-66.nxml--Unnamed_0
Caption: **Table 4**  Significant levels of cytokines compared between groups as analyzed by ANOVA testIL-4Between groupsWithin groupsTotalIL-5IL-13GM-CSFTNFIL-6IL-10Total IgE
Genes (6): IL6 IL10 IL5 TNF IL13 IL4
